Paper: PMC4081288
Source: Rummagene, which extracts columns of genes from supplementary tables. Genes are given as human symbols even where the study used another organism, and not in the table's order.

Column: peerj-02-452-s002.docx-0-A_Neutrophil_Gene_Targets
Caption: Neutrophil targets and T lymphocyte gene targetsAll gene targets included in the neutrophil panel and the T lymphocyte panel for qRT-PCR array  Click here for additional data file
Genes (118): FCGR3B, SHC1, SERINC3, CXCL8, VAV1, CSF2RA, STXBP3, EIF4B, CD46, CD14, MYD88, CD44, ILK, IFIT2, RIGI, AKT1, MAPK1, SELENBP1, FCGR2A, RHEB, FCGR1A, SAMD9L, LAT, BTK, WIPF1, PTPN11, SRF, RAC1, IMP3, STK17B, CTLA4, CD83, HIF1A, NFKB1, CTNNB1, TRIM33, PAK1, ZAP70, IFNGR1, STX3, TGFB1, ITGAL, PHC2, MCL1, IRAK1, B2M, RHOA, IRF1, ITGAM, PLCG1, OCIAD1, IL21R, OASL, HERPUD2, HLA-DRA, ELK1, IL17RD, ZDHHC18, NUMB, CD28, RAC2, IFIT1B, STAT6, BIN1, CDC42, TNFRSF8, SELL, CASP8, TLR7, PDPK1, JAK1, CREB1, FCAR, MAPK3, PTEN, AQP9, GSK3B, BCLAF1, TSEN34, CASP9, OR2W3, PIK3CG, DICER1, IL2RB, IL17A, DYRK1A, IL6R, TLR8, ZFAND5, ITGB2, SAE1, TLR4, EIF2AK2, MBOAT7, IL1B, FOS, HSD17B11, GRB2, EIF4G1, HSPB1, C5AR1, SP3, TSC1, CD27, ACKR3, CD40LG, TLR6, GLRX2, NPAT, HERC5, FBXL5, HNRNPK, PTPN1, TRAF6, HLA-A, NDEL1, IL4R, SOS2

Column: peerj-02-452-s002.docx-0-A_Neutrophil_Gene_Targets_1
Caption: Neutrophil targets and T lymphocyte gene targetsAll gene targets included in the neutrophil panel and the T lymphocyte panel for qRT-PCR array  Click here for additional data file
Genes (116): CD28, TRAF6, FCGR3B, EIF4G1, STX3, HLA-A, CD83, PIK3CD, FYN, PHC2, TSEN34, OASL, SAE1, BTK, MAPK3, MCL1, CSF2RA, WNT3, CTLA4, BIN1, STXBP3, FCGR2A, CD44, GSK3B, RHOA, FAS, PTPN11, CASP8, CXCR6, HNRNPK, PDPK1, BCLAF1, CD14, CDC42, TERF1, IFIT1B, TLR4, ITGB2, HSPB1, HLA-DRA, SOS2, BCL2, STK17B, ITGAM, EIF2AK2, CTNNB1, RHEB, C5AR1, ITK, ZDHHC18, LAG3, IMP3, IL2RB, SAMD9L, AQP9, AKT1, MAP3K5, SELL, DUSP3, TLR8, CD46, IFIT2, TLR5, IL2RG, CXCL8, TSC1, NFKB1, IFNGR1, EIF4B, HIF1A, FBXL5, IL17RD, IRF1, IRAK1, SERINC3, PAK1, IL12RB2, HERC5, NUMB, RIGI, OR2W3, PTEN, SHC1, B3GAT1, GRB2, WIPF1, HERPUD2, SP3, OCIAD1, SRF, SELENBP1, FCGR1A, IL6R, PTPN6, FOS, MYD88, DYRK1A, TLR6, IL1B, ELK1, ILK, DICER1, B2M, CCR7, RAC1, SOD2, CASP9, HSD17B11, PIK3CG, MBOAT7, ITGAL, NDEL1, TRIM33, CD27, CREB1, ZFAND5

Column: peerj-02-452-s005.xlsx-tcell_raw_ct-Label
Caption: Raw Ct values for T lymphocyte  Click here for additional data file
Genes (90): IFNGR1, MAPK1, PTPN11, IL7R, TNFRSF8, SOS2, IL10RA, FASLG, JAK3, GLRX2, BCL2, CD4, CD3D, PLCG1, GZMB, FCAR, CXCR6, IL2RB, IL6, PTPN6, TGFBR2, TXN2, CCR7, HIF1A, IL10, CD40LG, VAV1, NFE2L2, PRKCQ, ACKR3, IL17A, PTPN1, KLRC1, CDKN2A, CD27, B3GAT1, SOD2, IL2RG, IL21R, TERF1, CXCR4, STAT3, SH2D1A, CD8B, LAG3, TGFB1, TNF, PTPN22, RAC2, ORAI1, MAP3K5, RPP38, TRAF6, STIM1, CREB1, CD28, LTA, FYN, CCR5, JAK1, CAMK4, LAT, WNT3, AKT3, FAS, DUOX1, MPO, IL1R1, STAT6, MAPK9, PIK3CD, ATP2B1, IL12RB2, IL10RB, ITK, TLR4, IL2, CTLA4, DUSP2, DUSP3, IL4R, CXCR3, NPAT, ZAP70, NRAS, TLR7, LCK, TNFRSF9, IL18R1, TLR5

Column: peerj-02-452-s004.xlsx-Sheet1-Label
Caption: Raw Ct values for neutrophils  Click here for additional data file
Genes (92): AQP9, TSC1, HSD17B11, SELENBP1, SELL, IFNGR1, CSF2RA, AKT1, EIF4G1, EIF4B, DICER1, SRF, IMP3, C5AR1, TLR6, CD44, CD46, SERINC3, CD83, IL17RD, RAC1, STX3, FBXL5, HIF1A, GRB2, HERPUD2, FOS, MAPK3, HLA-DRA, CASP8, IRF1, IL6R, OR2W3, EIF2AK2, TSEN34, STXBP3, PAK1, GSK3B, PTPN11, MCL1, PDPK1, CD4, ILK, ITGB2, ZDHHC18, BIN1, TLR4, OASL, SP3, HNRNPK, HERC5, SAMD9L, FCGR2A, ELK1, BCLAF1, IFIT2, SAE1, PIK3CG, CD14, PHC2, IL1B, DYRK1A, RIGI, MYD88, MBOAT7, HSPB1, ZFAND5, FCGR1A, CXCL8, NUMB, ITGAM, CREB1, RHEB, HLA-A, OCIAD1, ITGAL, IFIT1B, TRAF6, CDC42, TRIM33, B2M, NFKB1, CTNNB1, PTEN, FCGR3B, SHC1, RHOA, CASP9, NDEL1, STK17B, WIPF1, TLR8
